Paper: PMC13570891
Source: Rummagene, which extracts columns of genes from supplementary tables. Genes are given as human symbols even where the study used another organism, and not in the table's order.

Column: 41419_2026_9280_MOESM2_ESM.xlsx-S5_M1_EMT-associated_FDR_0_05-Protein
Genes (137): A1BG, ADM, AGRN, AGT, AHSG, ALPP, AMBN, APOA4, APOC1, APOE, BSG, CCL18, CCL21, CD14, CD164, CD4, CD59, CDCP1, CDH1, CDH5, CFH, CHI3L1, CLEC3B, COL1A1, COL4A1, COL6A3, COMP, CPB2, CRTAC1, CTHRC1, CTSL, CTSZ, CXCL8, DCN, DDR1, DLK1, DSG2, ECM1, EDN1, EGFR, EPCAM, EPHA4, EPHB4, ERBB3, ESM1, F2R, FAS, FBLN2, FCN2, FGA, FGFBP1, FGFR4, FUCA1, GC, HGF, HGFAC, HLA-A, HPSE, HSP90B1, HSPG2, ICAM1, IFNG, IGFBP1, IGFBP2, IGFBP3, IGFBP4, IGSF8, IL17A, IL1A, IL1B, IL33R, ITGBL1, ITIH1, KITLG, KLK4, KLK6, KLK8, L1CAM, LCN2, LIF, LILRB1, LRG1, LRP1, LRPAP1, LTBP2, MDK, MFAP4, MMP10, MMP12, MMP3, MSLN, MST1, NCAM1, NELL2, NPTX2, NRP1, OGN, OSMR, P4HB, PDIA4, PLAT, PLTP, POSTN, PRSS8, RARRES2, REG3A, RETN, SDC1, SEMA7A, SERPINA1, SERPINA4, SERPINF1, SERPING1, SERPINI1, SMOC2, SOD3, SPARCL1, SPINK1, SPINT2, SPON2, STC1, STC2, TF, TFF1, TFF3, TGFBI, THBS2, THBS4, THY1, TIMP2, TNF, TNFRSF11A, TNFSF10, TNFSF12, VCAN, VEGFA, XPNPEP2

Column: 41419_2026_9280_MOESM2_ESM.xlsx-S6_MS_omTAM_EMT_sec_FDR_0_05-Gene
Genes (64): ACE, AIMP1, ANXA2, APOL3, ARSB, CASP7, CCL20, CCL3, CD200R1, CEMIP, CMA1, COL12A1, COL4A1, COL4A2, COL6A3, COL7A1, COL8A1, CPQ, CREG1, CSF3, CTSA, CXCL3, CXCL6, EPDR1, FAP, FBN1, GFER, GGH, GLB1, GUSB, GZMB, HNRNPA2B1, IL10, IL11, IL1A, IL1B, IL24, IL6, INHBA, LAMC2, LGALS9, LIF, MELTF, MMP1, MMP10, MMP12, MMP3, NINJ1, NSUN2, OAS1, OLFML3, PLAU, PTEN, S100A13, S100B, SCPEP1, SERPINH1, SLAMF1, SMPDL3B, SNCA, STC1, TNF, VASH1, YBX1
